Paper: PMC3762787
Source: Rummagene, which extracts columns of genes from supplementary tables. Genes are given as human symbols even where the study used another organism, and not in the table's order.

Column: pone.0072762.s012.xls-Table_S3-Table_S3_Differentially_Expressed_TGF-β_Smad_Target_Genes_Comparing_All_Mutant_and_Control_Kidneys
Caption: expression changes in 72 canonical TGFβ1 target genes between mgb −/− and control kidneys (**Table S3**)  Differentially Expressed TGF-β/Smad Target Genes Comparing All Mutant and Control Kidneys. (XLS)  Click here for additional data file
Genes (5): SMAD3, SMAD4, SMAD7, TGFB1, TGFB3
